Paper: PMC3510037
Source: Rummagene, which extracts columns of genes from supplementary tables. Genes are given as human symbols even where the study used another organism, and not in the table's order.

Column: pgen.1003103.s014.docx-0-Unnamed_1
Caption: 500 kb of each other in the MHC region of chromosome 6 (Table 1, **Table S7**)  40 GWAS and validation of SNPs association data in two independent NPC cohorts.(DOCX)  Click here for additional data file
Genes (22): ANKFN1 ASXL2 C4orf33 CACNA2D1 CNTNAP4 EIPR1 GABBR1 HLA-A HLA-F ID2 ITGA9 MECOM MLYCD NACC2 OR2H1 PCLO RFC3 RNF144A SDCCAG8 SPATA22 TMEM179 TNFRSF19

Column: pgen.1003103.s013.docx-0-Gene
Caption: in 16 association tests (Table S5) and sixteen previous GWAS reported NPC associated SNPs (**Table S6**)  Replication of previously reported NPC associated GWAS SNPs and candidate genes in these cohorts.(DOCX)  Click here for additional data file
Genes (6): GABBR1 HLA-A HLA-F ITGA9 MECOM TNFRSF19
